Paper: PMC11139678
Source: Rummagene, which extracts columns of genes from supplementary tables. Genes are given as human symbols even where the study used another organism, and not in the table's order.

Column: bmb-57-5-238-supple.pdf-0-Gene
Genes (5): ANGPT1, GAPDH, ICAM1, KDR, TEK
